Source: Rummagene, which extracts columns of genes from supplementary tables. Genes are given as human symbols even where the study used another organism, and not in the table's order.

Genes (9): B2M, EEF1A1, FTL, HLA-B, HLA-C, HSP90B1, LCN2, MT-ATP8, TPT1
Column: life-14-00502.nxml-Table_1-ENSEMBL_ID

Paper: PMC11051039
